Paper: PMC11840469
Gene lists read by software from the paper's tables and supplementary files (Rummagene). Names were converted to human gene symbols, whatever the organism studied; row order is not kept.

Column: SMLL-21-2405335.nxml-Table_1-Sample
Genes (5): C2, C3, C4A, C5, SLC10A4
